Paper: PMC8840292
Gene lists read by software from the paper's tables and supplementary files (Rummagene). Names were converted to human gene symbols, whatever the organism studied; row order is not kept.

Column: molecules-27-00584.nxml--Gene_Name
Caption: 3B. Moreover, genes with the highest differential expression (top 20 genes) are listed in **Table 2**  The top 20 DEGs after MP exposurehutUC3UGTC1RMHC1FKBP4HSD11B2FMN2RAP1GAPNRASRELAC4TACC3CAMK1TFA2MPLAURRNF19ASHOC2ALDH
Genes (17): A2M C1R C3 C4A CAMK1 FKBP4 FMN2 HSD11B2 NRAS PLAUR RAP1GAP RELA RNF19A SHOC2 SLC35A2 TACC3 TF
